Gene lists read by software from the paper's tables and supplementary files (Rummagene). Names were converted to human gene symbols, whatever the organism studied; row order is not kept.

Genes (11): ALPL BGLAP BMP2 BMP6 FGF2 GDF10 GDF2 RUNX2 SPP1 TGFB1 VEGFA
Column: SCI2016-3808674.nxml--Gene
Caption: differentiation of HMSCs cultured within type I collagen hydrogels in 3D. Results presented in **Table 4**  Four-week exosome mediated change in gene expression: 3D HMSC culturesGrowth factorsBMP2BMP9BMP6VEGFAFGF2TGFB1GDF10Transcription factorsRUNX2OSXECM proteinsOCNALPLOPNCOL1

Paper: PMC4736778
